Paper: PMC7720616 (part 4 of 5)
Gene lists read by software from the paper's tables and supplementary files (Rummagene). Names were converted to human gene symbols, whatever the organism studied; row order is not kept.

Column: 13059_2020_2210_MOESM2_ESM.xlsx-Table_S18-Unnamed_6
Genes (650): A2M ABCA8 ABI3BP ACAP1 ACKR1 ACTA2 ACTG2 ADAM28 ADAMTS1 ADAMTS5 ADAMTS9 ADGRL4 ADH1B ADH1C ADH7 ADIRF AEBP1 AGR2 AIF1 AKR1C2 ALDH1A1 ALDH1A3 ALDH3A1 ALDOB ALOX5AP ALPL ANKRD28 ANPEP ANXA2 APOA1 APOA4 APOB APOBEC3G APOC3 APOD APOE AQP1 AQP3 AQP5 AREG ARHGAP24 ARHGDIB ASPN ATF3 ATP1B1 AZGP1 BANK1 BATF BCAM BCL2A1 BGN BPIFA1 BPIFB1 BTG1 C11orf96 C19orf33 C1QA C1QB C1QC C1R C1S C3 C5AR1 C6orf58 C7 CALCRL CALD1 CAPS CAV1 CBLB CCDC80 CCL14 CCL19 CCL2 CCL20 CCL26 CCL3 CCL3L3 CCL4 CCL4L2 CCL5 CCN1 CCN2 CCND3 CCNH CCR7 CD14 CD163 CD2 CD24 CD247 CD248 CD28 CD36 CD37 CD3D CD3E CD3G CD40LG CD52 CD55 CD59 CD68 CD69 CD7 CD74 CD79A CD83 CD8A CD8B CD9 CD93 CD96 CDHR5 CDKN1B CEMIP CFAP144 CFAP276 CFAP90 CFD CFH CHI3L1 CHI3L2 CHL1 CHN1 CIMAP3 CIMIP1 CITED2 CLCA2 CLDN1 CLDN3 CLDN4 CLDN5 CLDN7 CLEC14A CLU CNN1 COL15A1 COL17A1 COL1A1 COL1A2 COL3A1 COL4A1 COL4A2 COL6A1 COL6A2 COL6A3 COL8A1 CORO1A COTL1 COXFA4L2 COXFA4L3 CPE CRABP1 CREM CRIP2 CRISP3 CRISPLD2 CRYAB CSKMT CSN3 CSRP1 CST3 CST7 CTLA4 CTSK CTSL CTSS CTSW CXCL1 CXCL12 CXCL13 CXCL14 CXCL17 CXCL2 CXCL3 CXCL8 CXCR4 CXCR6 CYBA CYBB CYP1B1 CYP3A5 CYP4B1 CYP4X1 CYRIA CYTIP CYYR1 DCN DDIT4 DEFB1 DERL3 DMBT1 DNAAF1 DPT DSP DST DUSP2 DUSP23 DYNLRB2 DYNLT1 ECM1 ECRG4 EFEMP1 EGFL7 ELF3 EMCN ENG EPCAM EREG ERRFI1 ESAM ETS1 ETS2 EVL EZR F3 FABP1 FABP2 FAM229B FAM3D FBLN1 FBLN2 FBN1 FCER1G FCGR3A FCMR FCN1 FCN3 FDCSP FGF7 FGFBP1 FGFBP2 FHL2 FILIP1L FKBP11 FKBP1A FLT1 FN1 FSTL1 FTH1 FTL FXYD3 FYB1 FYN G0S2 GADD45G GAL GDF15 GEM GFPT2 GJA4 GLA GNG11 GNG2 GNLY GPR183 GPR65 GPX2 GPX3 GSN GSTP1 GZMA GZMB GZMH GZMM HBEGF HCST HERPUD1 HES4 HES6 HLA-DPA1 HLA-DPB1 HLA-DQA1 HLA-DQB1 HLA-DRA HLA-DRB1 HLA-DRB5 HMGN3 HOPX HP HPGD HSPB1 HSPB6 HSPG2 HTRA3 HYAL2 ICAM1 ICOS ID1 ID2 ID3 ID4 IER3 IFI27 IFITM1 IFNG IGF1 IGFBP2 IGFBP3 IGFBP4 IGFBP5 IGFBP6 IGFBP7 IGLL5 IL17A IL1B IL1R2 IL2RB IL2RG IL32 IL33 IL7R IRF6 IRF8 ITGA1 ITGB2 ITGB4 ITK ITM2C JCHAIN KDR KLF2 KLF4 KLF5 KLF6 KLRB1 KLRC1 KLRC3 KLRD1 KLRF1 KLRG1 KRT13 KRT14 KRT15 KRT17 KRT18 KRT19 KRT5 KRT6A KRT7 KRT8 LAMB3 LAPTM5 LCK LCN2 LCP1 LDB2 LDHB LEPROTL1 LGALS4 LHFPL6 LILRA5 LRP1 LST1 LTB LTBP2 LTF LUM LY6D LY9 LYN LYZ MAP1B MCTP1 MDK MEF2C MFAP4 MFAP5 MFGE8 MGAT4A MGP MGST1 MIA MMP1 MMP10 MMP2 MNDA MORN2 MPZL2 MS4A1 MS4A6A MSMB MT-ATP6 MT-ATP8 MT-CO1 MT-CO2 MT-CO3 MT-CYB MT-ND1 MT-ND2 MT-ND3 MT-ND4 MT-ND4L MT-ND5 MT-ND6 MT1A MT1E MT1M MT1X MT2A MUC16 MUC20 MUC4 MUC5B MUC7 MXRA8 MYBL1 MYC MYH11 MYL9 MYLK MYOC MZB1 NAMPT NBL1 NCR3 NFKBID NHERF2 NKG7 NNMT NOTCH3 NPDC1 NQO1 NR3C1 NR4A2 NTS NUPR1 ODAM OXNAD1 PAPPA PARP8 PCK1 PCOLCE PCP4L1 PDK4 PDLIM1 PDZK1IP1 PECAM1 PERP PFN1 PHGR1 PHLDA1 PHLDA2 PI16 PI3 PIERCE1 PIGR PIK3R3 PIM2 PIP PKM PLA2G2A PLAC8 PLAC9 PLAUR PLEK PLPP1 PLVAP PMAIP1 PODXL POSTN POU2AF1 POU2F2 PPDPF PPP1R14A PPP1R1B PPP1R2 PRAP1 PRB1 PRB3 PRCP PRDM1 PRDX4 PRDX5 PRF1 PRG4 PRH2 PROCR PRR4 PRSS23 PSAP PSCA PSENEN PTGDS PTGIS PTGS2 PTHLH PTP4A3 PTPN22 PTPRC PTPRCAP PTPRZ1 RAC2 RALGPS2 RAMP2 RAMP3 RARRES1 RARRES2 RASD1 RBP2 RCSD1 RDX REL RGCC RGS1 RGS16 RGS2 RGS5 RHOH RIPOR2 RNASE1 RND3 RPS27L RPS29 RSPH1 S100A1 S100A12 S100A14 S100A2 S100A4 S100A6 S100A8 S100A9 S100P SAA1 SAA2 SAMSN1 SARAF SCARA5 SCGB1A1 SCGB3A1 SCGB3A2 SEC11C SELE SELENOM SELENOP SELL SELP SEMA3C SERPINA1 SERPINA3 SERPINB1 SERPINB13 SERPINB3 SERPINB4 SERPINB5 SERPINE2 SERPINF1 SERPING1 SFN SFRP2 SGK1 SH2D2A SLC2A3 SLC34A2 SLC5A1 SLC6A14 SLC6A19 SLCO2A1 SLPI SMAP2 SMCHD1 SMIM14 SMIM22 SNTN SOD3 SOX15 SOX18 SOX2 SOX9 SP140 SPARC SPARCL1 SPI1 SPINT2 SPMIP6 SPOCK2 SPON2 SPP1 SRGN SSR4 STAT4 STATH STC1 STEAP4 STK17B STK4 STXBP2 SWAP70 SYNPO2 SYTL3 TACSTD2 TAGAP TAGLN TCF4 TCN1 TENT5C TFF3 TGFBR2 TGM2 THBD THBS1 THY1 TIMP1 TIMP2 TIMP3 TINAGL1 TM4SF1 TMEM176A TMEM190 TMEM243 TMIGD2 TNC TNF TNFAIP3 TNFRSF17 TNFRSF21 TNS4 TOR3A TP63 TPM1 TPM2 TPPP3 TRAT1 TSC22D1 TSC22D3 TSPAN1 TSPAN7 TXN TXNDC17 TYROBP UBE2J1 UPK1B VCAN VMO1 VWA1 VWF WFDC1 WFDC2 XBP1 XCL1 XCL2 ZAP70 ZC3H12A ZFP36L2 ZG16 ZG16B ZNF331 ZNF385D

Column: 13059_2020_2210_MOESM2_ESM.xlsx-Table_S19-Unnamed_6
Genes (1117): A2M ABCA6 ABCA8 ABCC3 ABCC9 ABI3 ABI3BP ACKR1 ACP5 ACTA2 ACTG2 ADAM28 ADAMTS1 ADGRE5 ADGRF5 ADGRG4 ADGRL4 ADH1B ADH1C ADIRF AFF3 AGR2 AGT AGTR1 AHNAK2 AHR AHSP AIF1 AKAP12 AKR1B10 AKR1C1 AKR7A3 ALB ALDH1A1 ALDH3A1 ALDH3A2 ALDOB ALOX5 ALOX5AP ALPI ALPL AMBP ANGPT2 ANKRD28 ANKRD36C ANP32B ANPEP ANXA1 ANXA10 ANXA2 ANXA4 AOC1 AOPEP APOA1 APOA4 APOB APOC1 APOC3 APOD APOE APP AQP1 AQP3 AQP5 AQP9 AREG ARHGAP15 ARHGAP24 ARHGAP29 ARHGDIB ARL14 ARL4A ARL4C ATF3 ATP13A3 ATP1A1 ATP1B1 ATP1B3 ATP2A3 AVIL AZGP1 B4GALNT4 BANK1 BCAM BCAS1 BCL11B BCL2A1 BEST4 BGN BLVRB BMP5 BMX BPIFA1 BPIFB1 BST2 BTG1 BTNL9 C11orf96 C19orf33 C1QA C1QB C1QC C1QTNF3 C1R C1S C3 C5AR1 C7 CA1 CA2 CA4 CA7 CADM2 CALCRL CALD1 CALML3 CALML5 CAMK4 CAPN3 CAPN8 CAV1 CAVIN2 CBR1 CCDC80 CCL11 CCL14 CCL19 CCL2 CCL21 CCL25 CCL27 CCL3 CCL3L3 CCL4 CCL4L2 CCL5 CCN1 CCN2 CCN5 CCND3 CCNH CCR7 CCSER1 CD14 CD163 CD19 CD2 CD24 CD247 CD248 CD36 CD37 CD3D CD3E CD3G CD40LG CD48 CD52 CD55 CD59 CD6 CD68 CD69 CD7 CD74 CD79A CD79B CD83 CD8A CD8B CD9 CD93 CD96 CDC42EP5 CDH19 CDH5 CDHR2 CDHR5 CDK6 CDO1 CEACAM5 CEACAM6 CEBPD CENPF CENPM CFD CFH CFP CFTR CHGA CHI3L1 CHL1 CHP2 CHRDL2 CHRNA1 CIART CILP CKB CKLF CKS2 CLCA1 CLCA2 CLDN1 CLDN10 CLDN15 CLDN18 CLDN3 CLDN4 CLDN5 CLDN7 CLEC12A CLEC14A CLEC1B CLEC3B CLEC4G CLEC7A CLIC3 CLIC4 CLU CMC1 CNN3 CNRIP1 COL14A1 COL15A1 COL17A1 COL1A1 COL1A2 COL3A1 COL4A1 COL6A1 COL6A2 COL6A3 CORO1A COTL1 COX4I2 COX5B COXFA4L2 COXFA4L3 CPA2 CPE CR2 CRABP1 CRABP2 CREB3L3 CREM CRHBP CRIP2 CRISP3 CRISPLD2 CRYAB CSF1R CSN3 CSRP1 CSRP2 CST3 CST7 CSTA CSTB CTNNBIP1 CTSB CTSD CTSE CTSK CTSL CTSS CTSW CTSZ CX3CR1 CXCL1 CXCL12 CXCL13 CXCL14 CXCL17 CXCL2 CXCL3 CXCL8 CXCR4 CXCR5 CXCR6 CYB5A CYBB CYBRD1 CYGB CYP1B1 CYP2C9 CYP3A4 CYP3A5 CYSTM1 CYTIP CYTL1 CYYR1 DAB2 DAG1 DAPL1 DCLK2 DCN DCT DDIT4 DEFB1 DEGS1 DEPP1 DES DGAT1 DLK1 DMBT1 DMKN DNASE1L3 DPT DSC1 DSC2 DSC3 DSG1 DSG3 DSP DST DSTN DUSP2 DUSP23 DUT EDN3 EFEMP1 EFHD1 EFHD2 EFNA1 EGFL7 EGR1 ELF3 ELK3 EMCN EMP1 ENG ENPP7 ENTPD1 EPAS1 EPCAM EPHB6 EPS8 EPS8L3 EREG ERN2 ESAM ETS1 ETS2 EVI2B EVL EZR F13A1 F3 F8 FABP1 FABP2 FABP4 FABP5 FAM167B FAM178B FAM3D FAP FBLN1 FBLN2 FBLN5 FBN1 FCER1G FCER2 FCGBP FCGR2A FCGR3A FCMR FCN1 FCN2 FCN3 FCRLA FDCSP FGF19 FGF7 FGFBP1 FGFBP2 FGFR4 FGR FHL2 FKBP1A FLT1 FLT4 FMO2 FN1 FOLR2 FOSL1 FOXC1 FOXF1 FPR1 FTL FXYD1 FXYD2 FXYD3 FXYD5 FXYD6 FYB1 FYN GABRP GADD45G GALE GATA1 GATA3 GBP5 GBP6 GC GCA GDF15 GEM GFRA3 GIMAP4 GIMAP7 GJA4 GJB2 GJB6 GKN1 GKN2 GLTP GMFG GNAS GNAT3 GNG11 GNG13 GNG2 GNLY GPBP1 GPM6A GPM6B GPNMB GPR155 GPR171 GPR183 GPR65 GPX2 GPX3 GSN GSTP1 GUCA2A GUCA2B GUCY1A1 GYPA GYPB GYPC GZMA GZMB GZMH GZMK GZMM H2AZ2 H4C3 HBA1 HBA2 HBB HBD HBM HCAR3 HCK HCST HERPUD1 HES1 HES4 HHIP HIGD1B HIP1R HLA-DMA HLA-DPA1 HLA-DPB1 HLA-DQA1 HLA-DQB1 HLA-DRA HLA-DRB1 HLA-DRB5 HMGA1 HMGB1 HMGB2 HMGN2 HNRNPA1 HOPX HPGDS HSP90AB1 HSP90B1 HSPA1A HSPA1B HSPA8 HSPB1 HSPB6 HSPG2 HTR3E HTRA1 HTRA3 HVCN1 HYAL2 ICAM2 ICOS ID1 ID2 ID3 IER3 IFI27 IFI30 IFI6 IFITM1 IFITM2 IFITM3 IFNG IGF1 IGF2 IGFBP2 IGFBP3 IGFBP4 IGFBP5 IGFBP6 IGFBP7 IKZF1 IL17RB IL1B IL1R2 IL1RN IL2RB IL2RG IL32 IL33 IL7R IRAG2 IRF6 IRF8 ISYNA1 ITGA1 ITGA6 ITGAE ITGB2 ITK ITLN1 ITM2A ITM2C ITPR2 JCHAIN JSRP1 JUN JUP KANK3 KCNN3 KHK KIR2DL4 KIT KLF1 KLF2 KLF4 KLF5 KLF6 KLHL41 KLK1 KLRB1 KLRC1 KLRC2 KLRC3 KLRD1 KLRF1 KLRG1 KMT2C KRT1 KRT10 KRT13 KRT14 KRT15 KRT16 KRT17 KRT18 KRT19 KRT2 KRT20 KRT4 KRT5 KRT6A KRT6B KRT7 KRT72 KRT8 KRTDAP L1CAM LAMA2 LAMB3 LAMC1 LAP3 LAPTM5 LAT LCK LCN2 LCP1 LCP2 LDB2 LDHB LDLRAD4 LEF1 LEPR LEPROTL1 LGALS1 LGALS2 LGALS4 LGALS7 LGALS7B LGALS9C LGI4 LGMN LHFPL6 LIFR LILRA5 LILRB2 LIMD2 LIPA LIPH LMCD1 LMO2 LMOD1 LPAR6 LRP1 LST1 LTB LTBP1 LTBP2 LTBP4 LTF LUM LY6D LY6H LY9 LYN LYPD3 LYVE1 LYZ MACROH2A1 MAP1B MATK MATN2 MCAM MCTP1 MDK MEF2C MELTF MEST MFAP4 MFAP5 MFGE8 MGLL MGP MGST2 MIA MITF MKI67 MLANA MLPH MME MMP1 MMP10 MMP2 MMP7 MMRN1 MNDA MPEG1 MPZ MPZL2 MRC1 MS4A1 MS4A4A MS4A6A MS4A7 MSMB MT-CO1 MT-CO2 MT-CO3 MT-CYB MT-ND1 MT-ND2 MT1A MT1E MT1F MT1G MT1H MT1M MT1X MT2A MTTP MUC1 MUC12 MUC3A MUC4 MUC5AC MUC5B MUC7 MUCL3 MXRA8 MYB MYBL1 MYC MYF5 MYF6 MYH11 MYL9 MYLK MYO15B MYO1A MYO1B MYOC MZB1 NAMPT NANS NBL1 NCF1 NCOA7 NCR3 NET1 NFIA NFKBID NHERF2 NIBAN3 NKG7 NNMT NOTCH3 NPC2 NPDC1 NPM1 NPPC NQO1 NR2F1 NR2F2 NR3C1 NR4A2 NRP1 NRP2 NRXN1 NRXN3 NTS NUPR1 ODAM OGN OIT3 OLFM4 OLFML2B OLFML3 ONECUT2 OXNAD1 PALLD PALMD PARP8 PAX7 PCK1 PCK2 PCLAF PCOLCE PCOLCE2 PCSK1N PCSK2 PDE4B PDGFRA PDGFRL PDK4 PDPN PDZK1IP1 PECAM1 PERP PFN1 PGC PGD PHGR1 PHLDA1 PHLDA2 PI16 PI3 PID1 PIGR PIK3CG PIK3R1 PIP PITX1 PKHD1L1 PKP1 PLA2G2A PLAAT4 PLAC8 PLAC9 PLAT PLAUR PLCG2 PLEK PLN PLP1 PLPP1 PLPP3 PLPPR4 PLTP PLVAP PLXNB2 PMAIP1 PMEL PMP22 PODXL PON2 POSTN POU2AF1 POU2F2 POU2F3 PPBP PPFIBP1 PPP1R14A PPP1R14B PPP1R1B PRAC1 PRAP1 PRB3 PRCP PRDM1 PRDX2 PRELP PRF1 PRH2 PRNP PROX1 PRR4 PRSS23 PRSS57 PSAP PSCA PSTPIP2 PTGDS PTGER4 PTGS1 PTN PTP4A3 PTPN18 PTPN22 PTPRB PTPRC PTPRCAP PTPRE PYHIN1 QPCT RAB11A RAC2 RALGPS2 RAMP2 RAMP3 RARRES1 RARRES2 RASD1 RASEF RASSF4 RASSF6 RBP1 RBP2 RBP4 RBP7 RBPJ RCAN1 RCAN3 RCSD1 REG1A REG4 REL RERGL RGCC RGS1 RGS13 RGS16 RGS2 RGS5 RHCG RHEX RHOB RHOBTB3 RHOH RHOV RILPL2 RNASE1 RND3 RORA RPL22L1 RPL30 RPL36A RPL39 RPLP0 RPS12 RPS15A RPS18 RPS21 RPS27 RPS29 RUNX3 S100A1 S100A10 S100A11 S100A12 S100A13 S100A14 S100A16 S100A2 S100A4 S100A6 S100A8 S100A9 S100B S100P S1PR5 SAA1 SAA2 SAMSN1 SARAF SAT1 SBSN SCARA5 SCGB3A1 SCGB3A2 SCN3B SCN7A SELE SELENOM SELENOP SELENOW SELL SEMA3A SEMA3B SEMA3C SERPINA1 SERPINA3 SERPINB2 SERPINB3 SERPINB4 SERPINB5 SERPINE2 SERPINF1 SERPING1 SFN SFRP1 SFRP2 SGCA SH2D1A SH2D1B SH2D2A SH2D6 SH2D7 SHC1 SI SIDT1 SKIL SLA2 SLC11A1 SLC14A1 SLC1A7 SLC24A5 SLC25A37 SLC25A5 SLC38A2 SLC5A1 SLC5A5 SLC6A19 SLC7A1 SLC7A5 SLCO2A1 SLPI SMAD1 SMAP2 SMCHD1 SMIM22 SMIM24 SMOC2 SNCA SNCG SNX2 SOCS1 SOCS3 SOD2 SOD3 SORBS2 SOX15 SOX18 SOX2 SOX4 SOX9 SPARC SPARCL1 SPATS2L SPI1 SPIB SPINK1 SPINK4 SPINK5 SPINT2 SPN SPOCK2 SPON2 SPP1 SPRR3 SPRY1 SRGN SRPX ST6GALNAC1 STAB1 STARD10 STARD13 STATH STEAP4 STK17B STK4 STMN1 STOM STXBP2 SUB1 SULT1C2 SWAP70 SYNM SYT8 SYTL2 SYTL3 TACSTD2 TAGAP TAGLN TBX21 TCEAL9 TCF21 TCF7 TCL1A TCN1 TFAP2A TFCP2L1 TFF1 TFF2 TFF3 TFPI TFPI2 TFRC TGFBR2 TGM2 THBD THBS1 THBS4 THSD4 TIMP1 TIMP2 TIMP3 TINAGL1 TM4SF1 TM4SF20 TM4SF4 TM4SF5 TMC5 TMEM107 TMEM14B TMEM14C TMEM176B TMEM243 TMEM88 TMIGD2 TNC TNF TNFAIP3 TNFRSF13B TNFRSF13C TNS4 TOB1 TOP2A TP53AIP1 TP63 TPM1 TPM2 TPPP3 TRAF3IP3 TRAT1 TRDN TREH TRIM29 TRPM5 TSC22D1 TSC22D3 TSLP TSPAN1 TSPAN7 TSPAN8 TSPO TUBA1A TUBA1B TUBB TUBB2A TUBB2B TXN TYMP TYMS TYR TYROBP TYRP1 UBE2C UGT2B15 UQCRQ UROD VCAM1 VCAN VILL VIM VMP1 VPREB3 VPS35L VSIG1 VSIG2 VSIG4 VTN VWF WARS1 WFDC1 WFDC2 XBP1 XCL1 XCL2 YBX1 YPEL5 ZC3H12A ZEB2 ZFP36L2 ZG16 ZG16B ZNF331

Column: 13059_2020_2210_MOESM8_ESM.xlsx-Table_S43-Unnamed_6
Caption: vessels as well as heart chambers. We identified a total of 6932 ECs, including 66**8**  Additional file 8: Table S43. List of marker information (top 50) for each endothelial cell cluster. Table S44. List of marker information (top 50) for each fibroblast, smooth muscle and FibSmo cell cluster. Table S45. List of marker information for fibroblast, smooth muscle and FibSmo cell
Genes (488): ABCA8 ABI3 ABL2 ABLIM3 ACKR1 ACKR5 ACP5 ACTA2 ACTB ACTG1 ACTN1 ADAMTS4 ADAMTS9 ADD3 ADGRF5 ADIRF ADM ADM5 AFAP1L1 AFDN AHR AKAP12 ALPL ANGPT2 ANGPTL4 ANKRD28 ANXA3 AP2S1 APOC1 APOD ARID5B ARL15 ARL4A ARL6IP1 ASAH1 ATP13A3 ATP1B3 ATP5F1E BAG3 BCL3 BCL6B BMPER BST2 BTNL9 C11orf96 C1QTNF1 C1QTNF9 C1orf54 C7 CA4 CADM2 CALCRL CALD1 CALM1 CAV1 CAV2 CAVIN2 CCL14 CCL2 CCL21 CCL23 CCN1 CCN2 CCND1 CD14 CD200 CD300LG CD320 CD36 CD4 CD59 CD74 CD81 CD82 CD83 CD9 CDKN1C CEBPD CFAP20 CFD CFH CHRDL1 CHRDL2 CLCN5 CLDN5 CLEC1B CLEC3B CLEC4G CLEC4M CLIC3 CLIC4 CLIC5 CLU CMIP COL15A1 COL18A1 COL4A1 COL4A2 COLEC12 COTL1 CPE CPXM2 CREB5 CRHBP CRIP1 CRYAB CTHRC1 CTSC CTSD CTSL CX3CL1 CXCL12 CXCL16 CXCL2 CYP1B1 CYRIA CYSLTR1 CYTL1 DAG1 DCN DDIT3 DEPP1 DNAJB1 DNASE1L3 DOCK9 DST DUSP23 DUSP6 EDIL3 EDN1 EDNRB EEF1A1 EEF1G EEF2 EFNA5 EFNB2 EGFR ELL2 EMP1 EMP3 ENG ENO1 ENPP2 EPB41L2 EPHX1 F8 FABP4 FABP5 FADS3 FAM107B FAM110D FAM13C FAM167B FAM171A1 FBLN2 FBLN5 FBN1 FCGR2B FCGRT FCN2 FCN3 FGL2 FLT4 FMO2 FN1 FOSB FOSL1 FOXN3 FOXP1 FXYD6 GADD45A GADD45G GDF15 GFRA1 GIMAP7 GJA4 GJA5 GLUL GNAS GPIHBP1 GPM6A GPX1 GPX3 GRPEL2 GSN GSTO1 GYPC HES4 HEY1 HIF1A HLA-DPA1 HLA-DQA1 HLA-DRA HLA-DRB1 HLA-DRB5 HMGA1 HMOX1 HNRNPA1 HS3ST1 HSP90B1 HSPA1A HSPA1B HTRA3 ICAM2 IDO1 IFI6 IGF1 IGF2 IGFBP2 IGFBP3 IGFBP7 IL1R1 IL32 IL33 IL6 IL6ST INSR ISG20 ISOC1 ITGA1 ITM2A ITPRID2 JAG1 JAG2 JUND KCTD12 KDR KIF25 KIT KITLG KLF6 KLHL41 KRT10 LAMA2 LAMC1 LCN6 LEPR LGALS1 LGALS3 LGMN LIFR LMCD1 LMNA LPAR6 LPCAT4 LPL LPP LRATD2 LRG1 LRP1 LRRC32 LTBP4 LXN LYPD2 LYST LYVE1 MADCAM1 MAF MALL MAN1C1 MAP1B MAP1LC3B MCAM MCF2L MCTP1 MECOM MEST MGLL MGP MLEC MMRN1 MPZL2 MRC1 MRPL33 MRTFB MT-ATP6 MT-ATP8 MT-CO1 MT-CO2 MT-CO3 MT-CYB MT-ND2 MT-ND4 MT-ND4L MT-ND5 MT-ND6 MT1E MT1X MT2A MUSK MYADM MYC MYF5 MYO1B N4BP3 NACA NAMPT NDRG1 NEBL NEDD9 NES NHERF2 NICOL1 NID1 NKX2-3 NNMT NOTCH3 NPL NPPC NR2F1 NRP1 NRP2 NTN4 NTS NUPR1 OIT3 OLFM1 P2RY6 PAPSS2 PAX7 PAXX PBX1 PCDH17 PCSK5 PDPN PGF PHACTR2 PHLDA1 PIM3 PKHD1L1 PLAC8 PLAC9 PLAT PLCB1 PLIN5 PLLP PLPP1 PLPP3 PLS3 PLVAP PLXDC2 PNP PODXL POSTN PPA1 PPFIBP1 PPP1R14A PPP1R2 PRCP PROX1 PRSS23 PTGDS PTPRE RAB11FIP1 RAB13 RACK1 RAMP3 RARRES2 RASA4 RBKS RBM3 RBP5 RBP7 RCAN1 RCSD1 REEP2 RELN RFK RFTN1 RGCC RGS16 RHOB RHOBTB3 RNASE1 RPL10 RPL10A RPL12 RPL13 RPL15 RPL17 RPL18 RPL19 RPL26 RPL29 RPL3 RPL32 RPL34 RPL41 RPL5 RPL6 RPL7A RPLP0 RPS10 RPS12 RPS13 RPS14 RPS18 RPS2 RPS3 RPS3A RPS4X RPS4Y1 RPS5 RPS6 RPS8 RPS9 S100A10 S100A4 S100A6 SAT1 SCARB1 SCN3B SCNN1B SELE SELENOP SELP SEMA3A SEMA3G SERPINE1 SGK1 SLC14A1 SLC26A2 SLC38A1 SLC38A2 SLC40A1 SLCO2A1 SMAD1 SNCG SOCS3 SOD2 SOX17 SPARC SPRY1 SRGN SRP14 SRPX STAB1 STAB2 STMN1 STXBP6 SULF1 SYNM SYNPO TC2N TCF4 TCIM TESC TFPI TFPI2 TGFBR2 TGFBR3 TGM2 THBS1 TIMP1 TIMP3 TM4SF1 TM4SF18 TMEM176A TMEM176B TMEM88 TNF TNFRSF12A TNFRSF4 TNNT3 TP53I11 TPM1 TRIB1 TSC22D1 TSHZ2 TSPAN2 TSPAN5 TUBA1A TUBB2B TUSC3 UGCG VCAM1 VIM VMO1 VPS35L VWA1 VWF WARS1 WEE1 ZBTB20 ZFP36L1 ZFP36L2 ZNF385D ZYX

Column: 13059_2020_2210_MOESM8_ESM.xlsx-Table_S44-Unnamed_6
Genes (674): A2M ABCA10 ABCA6 ABCA8 ABCA9 ABCB5 ABCC9 ABI3BP ABLIM1 ACKR3 ACP5 ACSM3 ACTA2 ACTG2 ACTN1 ADAM28 ADAMDEC1 ADAMTS4 ADAMTS9 ADGRF5 ADH1B ADH1C ADH5 ADIRF ADISSP ADRA2A AGTR1 AHR AKAP12 ALCAM ALDH1A1 ALDH1A2 ALDH1A3 AMD1 ANGPT2 ANGPTL7 ANXA1 ANXA2 APCDD1 APLNR APOC1 APOD APOE APOLD1 ARHGAP28 ARHGDIB ASAH1 ASPN ATF3 ATP1B3 BAMBI BASP1 BCAM BCHE BCL3 BDKRB2 BGN BMP4 BMP5 BMPER BNC2 BNIP3L BOC BST2 BTG2 C11orf96 C16orf89 C1QTNF3 C1QTNF7 C1R C3 C7 CA12 CADM3 CALCRL CAPN6 CASQ2 CAV1 CAVIN1 CCDC3 CCDC80 CCL11 CCL19 CCL2 CCL21 CCL8 CCN1 CCN2 CCN5 CD248 CD302 CD34 CD40 CD44 CD55 CD68 CD74 CDH11 CDH19 CDKN1A CDO1 CEBPB CEBPD CES1 CFB CFD CFH CH25H CHCHD10 CHI3L1 CHI3L2 CHN1 CHODL CHRDL2 CILP CITED2 CKB CLDN11 CLEC14A CLEC3B CLU CNGA3 CNN1 COL12A1 COL14A1 COL15A1 COL1A1 COL1A2 COL3A1 COL4A1 COL6A3 COL8A1 COL9A3 COLEC11 COMP COX4I2 COXFA4L2 CPE CPM CRABP1 CRABP2 CREM CRIP1 CRIP2 CRYAB CSRP1 CSRP2 CST3 CTSA CTSC CTSH CTSK CTSL CUTC CXCL12 CXCL14 CXCL2 CYB5A CYBRD1 CYCS CYP1B1 CYP4B1 DCN DDIT4 DDR2 DEPP1 DES DIO2 DKK3 DLC1 DLL1 DNAJA1 DNAJB1 DPT DSTN EBF2 ECM1 ECRG4 EDIL3 EDNRA EDNRB EFEMP1 EFHD1 EGFLAM EGFR EGR1 ELOC EMILIN1 EMP1 EMP2 EMP3 ENC1 ENG ENHO ENPP2 ENTPD2 EPAS1 EPS8 ESAM ETS2 ETV1 EZR F10 F13A1 F2R F3 FABP3 FABP4 FABP5 FAIM2 FAM13C FAM162B FAP FBLN1 FBLN2 FBLN5 FBN1 FGF7 FGFBP2 FGL2 FHL1 FIBIN FILIP1L FLNA FMO2 FN1 FNDC1 FOS FOSB FOXF1 FRMD3 FST FSTL1 FXYD6 G0S2 GADD45A GADD45G GAL GAS7 GASK1B GDF15 GEM GFPT2 GGT5 GJA1 GJA4 GLUL GNG2 GPAT2 GPC3 GPC6 GPNMB GPRC5A GPX3 GPX4 GREM1 GREM2 GRN GSN GUCY1A1 GUCY1A2 GUCY1B1 GULP1 HAAO HAPLN1 HES1 HES4 HEXIM1 HHIP HIF1A HIGD1B HMCN2 HMOX1 HOXA11 HPGD HSD17B2 HSP90AA1 HSPA1A HSPA1B HSPA8 HSPB6 HSPB8 HSPG2 HSPH1 HTRA1 HTRA3 ICAM1 ID1 ID2 ID3 ID4 IER3 IFI27 IFI6 IFITM1 IFITM2 IGF1 IGFBP2 IGFBP3 IGFBP4 IGFBP5 IGFBP6 IL1R1 IL32 IL33 IL6 INPP4B ISLR ISYNA1 ITGA8 ITGBL1 ITM2A ITM2B ITM2C JAG1 JUND KCNJ8 KCNN3 KCTD12 KIF22 KLF4 KLF5 KRT10 KRT17 KRT24 LAMA2 LAMC1 LAMC3 LARP6 LBH LDHA LEPR LGALS1 LGALS3 LGALS3BP LGI4 LIFR LITAF LMOD1 LOX LPL LRP1 LSP1 LTBP1 LTBP2 LTC4S LUM LXN LY6H MAFB MAFF MAPKAP1 MARCKS MATN2 MCAM MCL1 MDK MEDAG MEF2C MEOX2 MFAP2 MFAP4 MFAP5 MFGE8 MGP MGST1 MME MMP14 MMP19 MMP2 MMP23B MOXD1 MRAS MSX2 MT-ATP6 MT-ATP8 MT-CO1 MT-CO2 MT-CO3 MT-CYB MT-ND1 MT-ND2 MT-ND3 MT-ND4 MT-ND4L MT-ND5 MT-ND6 MT1A MT1E MT1F MT1G MT1M MT1X MT2A MTHFD2 MTSS1 MUC3A MXRA5 MXRA8 MYC MYH11 MYH9 MYL6 MYL9 MYLK MYO1B MYOC NAMPT NBL1 NCOR2 NDNF NET1 NFIA NFKB2 NFKBIA NFKBIZ NGFR NINJ1 NKD2 NNMT NOTCH3 NOVA1 NPC2 NR2F1 NR2F2 NR4A2 NRG1 NRGN NRP2 NSG1 NTM NTRK2 NUPR1 OGN OLFML3 OSR1 OSR2 P2RX2 P2RY1 P2RY14 PALLD PAMR1 PAPPA PBX1 PCDH9 PCOLCE PCOLCE2 PDGFD PDGFRB PDGFRL PDK4 PDLIM1 PDLIM4 PDPN PEG10 PERP PHGDH PHLDA1 PHLDA2 PI15 PI16 PID1 PIK3R1 PITX2 PLA2G2A PLA2G5 PLAC9 PLAGL1 PLAT PLAU PLAUR PLD5 PLEKHA5 PLEKHH2 PLK2 PLN PLPP1 PLPP3 PLPPR4 PLTP PLXDC1 POSTN PPIB PPP1R12A PPP1R14A PRDM1 PRELP PRG4 PRKAR2B PRNP PROCR PRR16 PRR4 PRRX1 PRSS23 PTCH1 PTGDS PTGER4 PTGES PTGIS PTGS2 PTMA PTN PTP4A3 PTX3 QSOX1 RAB31 RAMP1 RAMP2 RARRES1 RARRES2 RASD1 RASL11A RBKS RBM3 RBP1 RBP4 RCAN2 RCN1 RDH10 RELB RERGL REV3L REXO2 RGCC RGMA RGS10 RGS16 RGS2 RGS4 RGS5 RHOB RHOBTB3 RND3 RORB RPL12 RPL36 RPL39 RPLP0 RPSA RRAD RSPO3 RUNX1 S100A10 S100A11 S100A13 S100A16 S100A4 S100A6 SAMD11 SCARA5 SCN7A SCRG1 SELENOP SEMA3C SERPINA3 SERPINA5 SERPINE1 SERPINE2 SERPINF1 SERPINH1 SERTAD1 SFRP1 SFRP2 SFRP4 SH3BGRL3 SH3BP5 SLC12A2 SLC14A1 SLC1A7 SLC23A2 SLC2A3 SLC40A1 SLIT3 SLPI SMOC2 SMPDL3A SNAI1 SNCA SNCG SNED1 SNRK SOCS3 SOD2 SOD3 SORBS2 SOX9 SPARCL1 SPOCK1 SPON1 SPON2 SPRY1 SPRY2 SPSB1 SPTBN1 SRPX SSTR2 STC1 STEAP1 STEAP2 STEAP4 STMN1 STMN2 STXBP6 SULF1 SYNM SYNPO2 SYT1 SYTL2 TAGLN TAGLN2 TBX3 TCEAL7 TCF21 TCIM TESC TGFBI THBS1 THBS4 THSD4 THY1 TIMP1 TIMP3 TINAGL1 TM4SF1 TMEM100 TMEM119 TMEM176A TMEM176B TMEM59L TNC TNFAIP2 TNFAIP3 TNFAIP6 TNFRSF12A TNFRSF21 TNXB TPM1 TPM2 TRPA1 TSHZ2 TSLP TSPAN11 TSPAN13 TUBB4B TUSC3 TWIST1 TWIST2 TXN TXNIP UAP1 UBD UCHL1 UGCG UGDH VAT1 VCAM1 VCAN VEGFA VEGFD VIM VIT VSTM2A WFDC1 WIF1 WWTR1 YBX3 ZFHX3 ZFP36 ZFP36L2 ZFYVE21 ZNF331 ZNF385A ZNF503

Column: 13059_2020_2210_MOESM8_ESM.xlsx-Table_S45-Unnamed_6
Genes (916): A2M ABCA10 ABCA6 ABCA8 ABCA9 ABCC9 ABI3BP ABLIM1 ACP5 ACTA2 ACTB ACTG2 ACTN1 ACTN4 ACTR3 ADAMTS1 ADAMTS4 ADAMTS9 ADD3 ADH1B ADH5 ADIRF ADISSP ADM AEBP1 AHNAK AHR AK1 AKAP12 AKR1A1 AKR1B1 AKR1C1 ALDH1A1 ALDH1A3 ALDOA ANAPC16 ANG ANGPTL4 ANP32B ANXA1 ANXA11 ANXA2 ANXA4 ANXA5 ANXA6 AOC3 AOPEP APOD APOE APOLD1 APP ARF4 ARHGAP10 ARHGAP29 ARHGDIB ARID5A ARID5B ARL6IP5 ARPC1A ARPC1B ARPC2 ARPC5 ASAH1 ASPH ATF3 ATP1B2 ATP1B3 ATP2A2 ATP2B1 ATP2B4 ATP5F1A ATP5F1B ATP5F1D ATP5MC2 ATP5MC3 ATP5ME ATP5MG ATP5MJ ATP5MK ATP5PF ATP6V0E1 ATRAID B2M B3GNT2 BAMBI BCAM BCL3 BEX4 BGN BMP4 BMP5 BNIP3L BRD2 BSG BST2 BTG1 BTG2 C11orf96 C16orf89 C1QTNF1 C1R C1S C3 C5orf24 C7 CALCRL CALD1 CALM2 CALR CALU CAMTA1 CANX CAP1 CAPZA2 CASQ2 CAV1 CAV2 CAVIN1 CAVIN3 CBLB CBR3 CCDC107 CCDC3 CCDC80 CCL11 CCL2 CCN1 CCN5 CCND1 CCPG1 CD151 CD248 CD34 CD40 CD55 CD59 CD63 CD68 CD9 CD99 CDH11 CDK2AP2 CDKN1A CDO1 CELF2 CERCAM CES1 CFD CFH CFL1 CHCHD10 CHLSN CHPF CHPT1 CILP CKB CLEC11A CLEC3B CLMN CLMP CLTB CLU CMTM3 CMTM6 CNN1 CNN2 CNN3 COL12A1 COL14A1 COL15A1 COL16A1 COL18A1 COL1A1 COL1A2 COL3A1 COL4A2 COL5A1 COL6A1 COL6A2 COL6A3 COL8A1 COLEC12 COX17 COX4I1 COX4I2 COX5B COX6A1 COX6B1 COX6C COX7A1 COX7A2 COX7A2L COX7B COX7C COX8A COXFA4 COXFA4L2 CPE CPQ CREB3L1 CREG1 CRELD2 CREM CRIM1 CRIP1 CRIP2 CRTAP CRYAB CSGALNACT1 CSNK1E CSRNP1 CSRP1 CSRP2 CST3 CSTB CTNNA1 CTSA CTSB CTSC CTSF CTSK CTSL CXCL12 CXCL14 CYB5A CYBA CYBRD1 CYC1 CYCS CYGB CYP1B1 CYP27A1 CYSTM1 DAB2 DAD1 DBNDD2 DCLK1 DCN DDAH2 DDIT3 DDIT4 DDOST DDR2 DEPP1 DKK3 DLC1 DNAJA1 DNAJB1 DNAJB4 DNAJC1 DPP7 DPT DPYSL3 DSTN DUSP1 DYNLL1 ECHDC2 ECM1 ECRG4 EDIL3 EDNRA EDNRB EEF1A1 EFEMP1 EFHD1 EGFLAM EGFR EGR1 EHD2 EIF3E EIF3K EIF4G2 ELN ELOVL5 EMD EMILIN1 EMP1 EMP2 EMP3 ENC1 ENG ENPP2 EPAS1 EPB41L2 EPHX1 EPS8 ERLEC1 ERN1 ERRFI1 ESAM ETS2 F10 F3 FAAP20 FABP4 FABP5 FADS3 FAM162B FBLIM1 FBLN1 FBLN2 FBLN5 FBN1 FCGRT FERMT2 FGF7 FGFR1 FHL1 FHL2 FIBIN FILIP1 FILIP1L FKBP10 FKBP7 FLNA FMO2 FN1 FNDC3B FOS FOSB FOXF1 FOXP1 FRZB FST FSTL1 FTH1 FTL FUS FXYD1 FXYD6 G0S2 GABARAP GABARAPL1 GADD45B GADD45G GAPDH GAS1 GAS7 GASK1B GCSH GDF15 GFPT2 GFRA1 GJA1 GJA4 GLG1 GLIPR1 GLUL GNAS GNG11 GOLIM4 GPI GPNMB GPRC5C GPX3 GPX4 GRN GSN GSTK1 GSTM5 GUCY1A1 GUCY1B1 GUK1 GULP1 H1-0 H1-10 H2AX H2AZ1 H3-3B HAAO HCFC1R1 HDLBP HES1 HES4 HEXA HEXB HEYL HHIP HIF1A HIGD1B HLA-A HMGN1 HMGN2 HMGN3 HNRNPA1 HSD17B2 HSP90AA1 HSP90AB1 HSP90B1 HSPA1A HSPA1B HSPA5 HSPB1 HSPB6 HSPD1 HSPE1 HSPG2 HSPH1 HTRA1 HTRA3 ICAM1 ID1 ID2 ID3 ID4 IER2 IER3 IFI27 IFITM1 IFITM2 IFITM3 IFNGR1 IFNGR2 IGF1 IGF2 IGFBP3 IGFBP4 IGFBP5 IGFBP6 IGFBP7 IL15RA IL32 IL33 IL6ST ILK INPP4B IP6K2 IQGAP1 IRAG1 ISCU ISLR ISOC1 ISYNA1 ITGA7 ITGA8 ITGB1 ITGBL1 ITM2A ITM2B ITM2C JAG1 JUN JUNB JUND KANK2 KCNN3 KDELR1 KDELR2 KDELR3 KDSR KLF2 KLF4 KLF6 KLF9 KLHL23 KRTCAP2 KTN1 LAMA2 LAMC1 LAMP1 LAMP2 LAPTM4A LARP6 LBH LDHB LEPR LGALS1 LGALS3 LGALS3BP LHFPL6 LIMA1 LIMS1 LITAF LMAN1 LMNA LMOD1 LPAR1 LPP LRP1 LRRFIP1 LRRN4CL LSP1 LTBP1 LTBP3 LTBP4 LUM LY6E MAFB MAFF MAN1A1 MAP1B MAP1LC3A MAPRE2 MARCKS MAT2A MATN2 MBNL1 MCAM MCUB MDK MEF2C MFAP4 MFAP5 MFGE8 MGLL MGP MGST1 MGST3 MIDN MMP2 MMP23B MOXD1 MPZL1 MRC2 MRGPRF MSN MSRB3 MT-ATP6 MT-ATP8 MT-CO1 MT-CO2 MT-CO3 MT-CYB MT-ND1 MT-ND2 MT-ND3 MT-ND4L MT1A MT1E MT1M MT1X MT2A MTCH1 MTHFD2 MTUS1 MXRA5 MXRA8 MYADM MYC MYDGF MYH11 MYH9 MYL12A MYL6 MYL9 MYLK MYO1B MYOC NAPA NAV1 NBEAL1 NDRG1 NDRG2 NDUFA1 NDUFA12 NDUFA13 NDUFA6 NDUFB10 NDUFB2 NDUFB7 NDUFB9 NDUFS2 NDUFS7 NEGR1 NENF NET1 NEU1 NEXN NFE2L2 NFIA NFIB NFIC NFIX NFKBIA NHERF2 NID1 NNMT NOTCH3 NPC2 NPDC1 NPM1 NR1D1 NR2F1 NR2F2 NR4A1 NR4A2 NR4A3 NRGN NSA2 NTN4 NTRK2 NUCB2 NUDT4 NUPR1 OAF OAZ2 OGN OLFML1 OLFML3 OS9 OST4 P4HA1 P4HA2 P4HB PABPC1 PACSIN2 PALLD PAM PAMR1 PBX1 PCDH9 PCOLCE PCOLCE2 PCSK7 PDE3A PDE4D PDGFRA PDGFRB PDGFRL PDIA3 PDIA4 PDIA6 PDK4 PDLIM3 PDLIM4 PDLIM5 PDLIM7 PDPN PFN1 PHLDA1 PHLDA2 PI16 PID1 PIGT PIK3R1 PKIG PLA2G2A PLAAT4 PLAC9 PLAGL1 PLAT PLCB1 PLD3 PLEKHA5 PLIN2 PLN PLPP1 PLPP3 PLPPR4 PLS3 PLSCR4 PLTP PLXDC1 PLXDC2 PMP22 PNPLA2 PNRC1 PODN POMP PPIA PPIB PPP1CB PPP1CC PPP1R12A PPP1R14A PPP1R15A PRCP PRDX4 PRDX5 PRELP PRKAR1A PRKAR2B PROS1 PRRX1 PSAP PSME2 PTEN PTGDS PTGIS PTK2 PTMA PTMS PTN PTP4A3 PXK QSOX1 RAB13 RAMP1 RAMP2 RARRES1 RARRES2 RASD1 RASL11A RASL12 RBMS1 RBMS3 RBP1 RBP4 RBPMS RBPMS2 RCAN2 RCN1 RCN3 RDH10 RERG RERGL REV3L REXO2 RGMA RGS16 RGS5 RHOB RHOBTB3 RHOC RNASE4 RNASET2 ROCK1 RPL28 RPL34 RPL36 RPL4 RPL5 RPLP0 RPLP1 RPS12 RPS21 RPS24 RPS27 RPS27A RPS3A RPS4Y1 RPS7 RRAD RRBP1 RSU1 RTN4 S100A10 S100A11 S100A13 S100A4 S100A6 SAMD11 SAP18 SAT1 SBDS SCARA5 SCN7A SCPEP1 SDF4 SEC11A SEC62 SELENBP1 SELENOK SELENOM SELENOP SELENOS SELENOW SEMA3C SERF2 SERPINA3 SERPINE1 SERPINE2 SERPINF1 SERPING1 SERTAD1 SESTD1 SFRP1 SFRP2 SH3BGRL SH3BGRL3 SH3BP5 SH3D19 SKIL SKP1 SLC14A1 SLC1A5 SLC25A4 SLC25A5 SLC25A6 SLC2A3 SLC38A2 SLPI SMARCA2 SMIM14 SMIM3 SMOC2 SMPDL3A SMTN SNAI1 SNCG SNX9 SOCS3 SOD2 SOD3 SORBS2 SORBS3 SOX4 SOX9 SPARC SPARCL1 SPOCK1 SPON1 SPON2 SPRY1 SPTBN1 SQSTM1 SRPX SRSF7 SSPN SSR2 SSR4 ST13 STEAP4 STMN1 STOM SUB1 SYNE2 SYNM SYNPO2 SYPL1 TACC1 TAGLN TAGLN2 TBC1D1 TBX2 TBX3 TCEAL4 TCEAL7 TCF21 TCF4 TENT5A TESC TFPI TGFB1I1 TGFBI TGFBR2 TGFBR3 THBS2 TIMP1 TIMP2 TIMP3 TINAGL1 TJP1 TLE4 TLN1 TM4SF1 TMBIM4 TMED10 TMED2 TMED3 TMEM119 TMEM176A TMEM176B TMEM258 TMEM45A TMEM47 TMEM50A TMEM59 TMSB10 TMT1A TNC TNFAIP6 TNFRSF21 TNFSF10 TNS1 TNXB TOB1 TPBG TPI1 TPM1 TPM2 TPM3 TPM4 TRAM1 TRPA1 TSC22D1 TSPAN13 TSPO TTC3 TUBA1C TUBB4B TUSC3 UAP1 UBA2 UBB UBE2B UGCG UGDH UQCR11 UQCRB UQCRC1 UQCRH UTRN VAT1 VCAM1 VCAN VCL VDAC2 VEGFD VIM VIT WDR1 WFDC1 YBX1 YBX3 YPEL3 YWHAH YWHAZ ZBTB38 ZEB2 ZFHX3 ZFP36 ZFP36L1 ZFP36L2 ZFYVE21 ZYX

Column: 13059_2020_2210_MOESM6_ESM.xlsx-Table_S33-Unnamed_6
Caption: gene signature, suggesting inter-cell heterogeneity among monocytes, macrophages, and DCs (Fig. 4d, Additional file **6**)  Additional file 6: Table S33. List of marker information (top 50) for each subpopulation of myeloid cells, related to Fig. 4. Table S34. List of TFs information for each myeloid cell subpopulation, related to Fig. 4
Genes (627): A2M ABCA1 ABCC9 ABI3 ABL2 ABRACL ACOT7 ACP2 ACP5 ACTG1 ADAM28 ADAMTS4 ADGRE2 ADGRF5 ADGRL4 AGT AGTPBP1 AGTRAP AIF1 ALCAM ALOX5AP ANKRD28 ANKRD36B ANLN ANPEP ANXA1 ANXA2 APOBEC3A APOC1 APOE AQP9 AREG ARHGAP18 ARHGAP29 ARL6IP1 ASAH1 ASGR2 ASPH ASPM ASPN ATAD2 ATF3 ATOX1 ATP13A3 ATP1B3 ATP2B1 ATP2C1 ATP5F1E ATP5MK ATP6V1F B3GNT5 BAG3 BAIAP2 BASP1 BCL2A1 BGN BHLHE41 BIRC3 BIRC5 BTG1 C11orf96 C1QA C1QB C1QC C1orf54 CA2 CA4 CADM1 CALHM6 CALM3 CAPG CAV2 CBX4 CCDC69 CCL18 CCL2 CCL20 CCL3 CCL3L3 CCL4 CCL4L2 CCL8 CCND2 CCR2 CCSER1 CD163 CD1A CD1C CD1E CD207 CD300E CD34 CD36 CD40 CD44 CD52 CD55 CD63 CD68 CD69 CD74 CD81 CD83 CD9 CDA CDC42EP3 CDK1 CDKN1A CDKN2D CEBPD CENPF CES1 CFLAR CHD1 CHMP1B CITED2 CKAP4 CKLF CKS1B CKS2 CLEC10A CLEC12A CLEC14A CLEC5A CLEC9A CLU CNIH4 CNN2 COLEC12 COTL1 COX4I2 COX6C COX7A1 COX7A2 COXFA4L2 COXFA4L3 CPD CPE CPM CPNE3 CPVL CREG1 CREM CRIP1 CRISPLD2 CSF3R CST3 CSTA CSTB CTSB CTSC CTSD CTSL CTSS CXCL12 CXCL2 CXCL3 CXCL8 CXCR4 CYGB CYP1B1 CYYR1 DAB2 DAPP1 DBI DDIT4 DEK DHRS9 DNAJA4 DNAJB1 DNASE1L3 DNASE2 DNMT1 DOCK4 DSE DSTN DUSP4 DUSP5 DUT EEF1B2 EEF1G EGLN3 EGR1 EGR2 EHD1 EIF4A3 EMCN EMP3 ENG ENHO EPAS1 EPS8 EREG ESAM ETS1 F13A1 F8 FABP5 FAM110A FAM20C FBP1 FBXL5 FCAR FCER1A FCER1G FCGBP FCGR2B FCGR3A FCGRT FCN1 FCN3 FGR FILIP1L FLT1 FLT3 FN1 FOLR2 FOSB FOSL2 FPR1 FPR2 FRMD4B FSCN1 FTL FXYD6 FYB1 G0S2 GADD45A GADD45B GAS6 GASK1B GCA GCH1 GEM GIMAP7 GJA4 GK GLA GLUL GNA13 GNA15 GPAT3 GPCPD1 GPNMB GPR183 GPR34 GPRIN3 GPX1 GSN GUCY1A1 GYPC H2AZ1 H2AZ2 H3-3A H4C3 HAMP HAPSTR1 HCAR2 HCAR3 HECA HERPUD1 HES4 HIGD1B HLA-DMA HLA-DMB HLA-DPA1 HLA-DPB1 HLA-DQA1 HLA-DQA2 HLA-DQB1 HLA-DQB2 HLA-DRA HLA-DRB1 HLA-DRB5 HMGB1 HMGB2 HMGN2 HMOX1 HPGD HPGDS HSP90AA1 HSP90AB1 HSP90B1 HSPA1A HSPA1B HSPA6 HSPB1 HSPD1 HSPE1 HSPG2 HSPH1 ICAM1 ID1 ID3 IDO1 IER3 IFI30 IFITM1 IFITM2 IFITM3 IGF2 IGFBP7 IGSF6 IL10 IL17RA IL1A IL1B IL1R1 IL1RN IL32 INSIG1 IRF8 IRS2 ISYNA1 ITGA6 ITGAV ITGB5 ITM2C JAG1 JARID2 JUN JUND KLF2 KLF6 KMO KRT10 LBH LDB2 LGALS1 LGALS2 LGALS3 LGMN LILRA5 LILRB1 LILRB2 LILRB5 LIMD2 LIMS1 LIPA LMNA LPAR6 LPL LRRC25 LSP1 LST1 LTA4H LTC4S LYN LYST LYVE1 LYZ MAF MAMDC2 MAN1A1 MAP1B MARCKS MARCKSL1 MARCO MATK MCAM MCEMP1 MCM7 MCOLN1 MCOLN2 MEF2A MEGF9 MERTK METTL9 MGAT4A MGLL MGP MGST1 MGST3 MITF MKI67 MMP19 MMP9 MMRN2 MNDA MRC1 MRPS6 MS4A4A MS4A7 MT-CO3 MT-ND4L MT1A MT1X MT2A MUC12 MXD1 MYH11 MYO1B MYO1F NAIP NAMPT NASP NCF1 NCF2 NDRG2 NDUFS5 NET1 NFE2 NFIL3 NFKB1 NFKB2 NFKBIA NFKBIZ NLRP3 NOTCH3 NPL NR1H3 NR2F2 NR4A1 NR4A3 NRG1 NRP1 NUCKS1 NUSAP1 NXF1 OLFM2 OLR1 PADI4 PAG1 PALMD PCLAF PCNA PDGFRB PDIA6 PDK4 PECAM1 PFN1 PGAM1 PGD PHLDA1 PIK3AP1 PIK3R3 PILRA PIM3 PKIB PKMYT1 PLA2G7 PLAC8 PLAUR PLBD1 PLD3 PLD4 PLEK2 PLIN2 PLP2 PLTP PLXDC2 PMP22 PNRC1 POU2F2 PPA1 PPIA PPIF PPP1R14A PRAM1 PRDM1 PRDX1 PRELID1 PROK2 PSAP PTGER4 PTGS2 PTMS PTP4A2 PTPN6 PTPRB PTTG1 PXDC1 RAB11FIP1 RAB13 RAB24 RAMP2 RANBP1 RANBP2 RASGEF1B RBKS REL RETN RGCC RGL1 RGS1 RGS16 RGS18 RGS2 RHOB RHOC RILPL2 RIPOR2 RNASE1 RNASE2 RPL15 RPL27 RPL35 RPL36 RPL37 RPLP0 RPLP1 RPS19 RPS23 RPSA RRM2 RUNX3 S100A10 S100A12 S100A4 S100A6 S100A8 S100A9 S100B SAMSN1 SAT1 SCARB2 SDC2 SDC3 SDC4 SDS SELENOP SELL SEMA6B SERF2 SERPINA1 SERPINB1 SERPINB2 SERPINB9 SERPING1 SGK1 SH3BGRL3 SIGLEC1 SKIL SLC11A1 SLC18A2 SLC25A37 SLC2A1 SLC2A3 SLC38A1 SLC38A2 SLC40A1 SLC5A3 SLC7A8 SLCO2B1 SMC2 SMC4 SMCHD1 SMPDL3A SNX3 SOD2 SOD3 SOX4 SOX7 SPARCL1 SPI1 SPIC SPINT2 SPN SPP1 SPTBN1 SRGN SRSF3 SRSF7 STAB1 STEAP4 STMN1 STOM STXBP2 TAGLN TAGLN2 TAP1 TBC1D4 TCF4 TCF7L2 TET2 TGFBR1 TGIF1 THAP2 THBD THBS1 THBS4 TIMP1 TINAGL1 TJP1 TK1 TKT TMEM88 TMSB10 TMSB4X TNF TNFAIP3 TNFAIP6 TNIP3 TOP2A TPM1 TPPP3 TPX2 TREM2 TSPO TUBA1B TUBB TXNIP TYMS UBB UBE2C UCP2 UHRF1 UQCR10 UTRN VCAN VEGFA VIM VNN2 VSIG4 VSIR VWF WARS1 WDFY4 WTAP WWP1 YBX1 YBX3 YWHAH ZFP36L2 ZNF331 ZNF703 ZWINT
